Paper: PMC9304905
Source: Rummagene, which extracts columns of genes from supplementary tables. Genes are given as human symbols even where the study used another organism, and not in the table's order.

Column: fimmu-13-907733.nxml--Chemokine_receptor
Caption: (17–19). Therefore, we briefly summarize and update this information in the following sections (see **Tables 1**)  Chemokine receptors and their ligandsCCR1CCR2CCR3CCR4CCR5CCR6CCR7CCR9CCR10CXCR1CXCR2CXCR3CXCR4CXCR5CXCR6CXCR7CX3CR1XCR1
Genes (18): CXCR3, ACKR3, CXCR4, XCR1, CXCR6, CXCR5, CCR6, CCR5, CCR9, CCR7, CCR1, CCR2, CCR3, CCR10, CX3CR1, CXCR1, CXCR2, CCR4
